Paper: PMC8059806 (part 11 of 52)
Gene lists read by software from the paper's tables and supplementary files (Rummagene). Names were converted to human gene symbols, whatever the organism studied; row order is not kept.

Column: pone.0249406.s001.xlsx-488-Unnamed_1
Genes (2230): AADAT, AAMP, AARD, AARSD1, ABAT, ABCA4, ABCA9, ABCB6, ABCC5, ABCD1, ABCF3, ABHD17B, ABHD17C, ABHD2, ABI1, ABI3BP, ABITRAM, ABR, ACAD8, ACBD3, ACE2, ACER1, ACO1, ACOT11, ACP2, ACP3, ACRBP, ACSL5, ACSS2, ACTL6A, ACTR6, ACY1, ADAM2, ADAM23, ADAT2, ADCY6, ADCY7, ADD2, ADD3, ADGRD1, ADGRG7, ADGRL4, ADH5, ADH6, ADPGK, ADRA1A, ADSS2, AEBP2, AGK, AGL, AGPAT5, AHCTF1, AHCYL1, AHCYL2, AK2, AK3, AKAP10, AKAP6, AKAP8, AKIP1, AKIRIN1, AKR1B1, AKT3, ALDH18A1, ALDH2, ALDH3A2, ALDH7A1, ALG10, ALG11, ALG6, ALKBH1, AMACR, AMELX, AMIGO1, AMN1, AMPD3, AMT, ANGPT2, ANGPTL1, ANK3, ANKH, ANKIB1, ANKMY2, ANKRD13C, ANKRD26, ANKRD40, ANKRD46, ANKRD49, ANKRD6, ANOS1, ANP32A, ANTXR2, ANXA11, ANXA4, ANXA5, ANXA8, AOAH, AP1S1, AP3B1, AP3M1, AP5M1, APC, APEX2, APOBEC3A, APOF, APOM, APP, AQP1, AQP4, AQP8, AQP9, ARCN1, AREG, ARF1, ARF6, ARFIP1, ARFIP2, ARG1, ARG2, ARHGAP17, ARHGAP24, ARHGDIA, ARHGEF3, ARHGEF5, ARL13A, ARL5A, ARMC1, ARMC10, ARMCX2, ARMCX3, ARMCX6, ARPC5, ARPP19, ARPP21, ASAH1, ASAP1, ASB11, ASB16, ASB2, ASB8, ASCC1, ASCC3, ASPA, ASPH, ASPN, ATAD1, ATF1, ATF7IP, ATG13, ATG7, ATOSB, ATP13A3, ATP1B4, ATP2A2, ATP6AP2, ATP6V0A2, ATP6V0B, ATP6V0D2, ATP6V1A, ATP6V1B2, ATP6V1C1, ATP6V1D, ATXN10, ATXN7L3, ATXN7L3B, AZIN1, B3GALNT2, B3GNT3, B3GNT5, B4GALT1, B4GALT7, BAALC, BAG4, BAG5, BAMBI, BARD1, BATF3, BAZ1B, BAZ2A, BBX, BCAS2, BCAT1, BCHE, BCL10, BCL2L13, BECN1, BGN, BHLHE40, BHMT, BLCAP, BLOC1S5, BLOC1S6, BMP2, BNIPL, BOD1L1, BOLL, BORA, BORCS7, BORCS8, BPNT1, BPNT2, BRD3, BRF2, BRK1, BRWD1, BSPRY, BTC, BTD, BTG1, BTNL2, BUD13, BYSL, BZW1, C17orf67, C1GALT1, C1QTNF1, C1QTNF3, C1QTNF6, C1orf122, C3AR1, C4orf33, C7, CA1, CA14, CA5B, CA7, CABLES1, CACNG2, CACNG6, CACYBP, CADM2, CADPS, CALCR, CALCRL, CALHM4, CALML4, CAMK1G, CAMTA1, CAP1, CAPN2, CAPN5, CAPN6, CAPN8, CAPRIN1, CAPZA1, CAPZA2, CARF, CASC3, CASP2, CASP9, CASQ2, CASR, CAST, CAV1, CAVIN1, CAVIN2, CAVIN4, CBLL1, CBLN2, CBS, CCDC102B, CCDC120, CCDC126, CCDC137, CCDC14, CCDC152, CCDC160, CCDC51, CCDC73, CCDC85C, CCDC86, CCDC91, CCDC97, CCKAR, CCKBR, CCL16, CCL22, CCNB1IP1, CCNG1, CCNG2, CCNI, CCR7, CCR9, CD164, CD1A, CD300LG, CD302, CD33, CD36, CD40, CD44, CD46, CD53, CD68, CD8B, CD99, CDA, CDC23, CDC25C, CDC26, CDC27, CDC40, CDC42BPA, CDC42BPG, CDC42SE1, CDC50A, CDC7, CDH11, CDH17, CDH3, CDK18, CDKAL1, CDKN1A, CDKN1B, CDKN2AIP, CDKN2C, CDON, CDR2, CDV3, CEACAM1, CELF3, CELF4, CELF6, CENPC, CENPK, CENPN, CENPO, CEP120, CEP20, CEP43, CEP70, CEP97, CERS3, CERS5, CES2, CFAP61, CFAP97, CGGBP1, CHAC2, CHAF1B, CHD1, CHD2, CHEK1, CHGA, CHGB, CHIC2, CHMP3, CHODL, CHRNA1, CHST10, CHST12, CHUK, CHURC1, CIDEC, CILK1, CISD1, CISD2, CISH, CIT, CITED2, CLDN11, CLDN16, CLDN19, CLDN2, CLDN8, CLEC1A, CLEC4A, CLGN, CLIC4, CLIP1, CLNK, CLNS1A, CLP1, CLYBL, CMBL, CMC1, CMTM4, CMTM6, CNEP1R1, CNGA1, CNGA3, CNIH1, CNKSR3, CNN3, CNOT1, CNOT6L, CNOT7, CNOT9, CNP, CNR2, COBL, COG2, COG6, COIL, COL11A1, COL6A3, COL8A1, COMMD2, COPA, COPG2, COPS3, COPS8, COQ10B, COQ2, COQ5, COQ9, COTL1, COX14, COX20, CPA3, CPEB2, CPEB3, CPEB4, CPLANE1, CPM, CPNE3, CPNE6, CPO, CPS1, CPSF2, CPTP, CREBBP, CREBL2, CREBZF, CRELD2, CRHBP, CRHR2, CRIPT, CRISP2, CRISPLD2, CRK, CRTAM, CRYL1, CSDC2, CSE1L, CSF3, CSGALNACT2, CSK, CSMD3, CSNK1D, CSNK1G3, CSNK2B, CSPG4, CSRP2, CSTB, CSTF1, CSTF2, CT47B1, CTDSP2, CTH, CTSL, CUBN, CUEDC1, CWF19L2, CXCL10, CXCL12, CXCL13, CXCL6, CXCL8, CYB5A, CYB5R3, CYBB, CYP19A1, CYP2B6, CYP2C18, CYP2R1, CYP2U1, CYP4A11, CYP4V2, CYSTM1, CYTH4, CYTIP, DAB2, DAGLB, DAP, DARS2, DAZAP2, DAZL, DBF4, DBNDD2, DCLK1, DCPS, DDAH1, DDHD2, DDIT4L, DDX10, DDX28, DDX39A, DDX6, DECR1, DEGS2, DENND10, DENND5A, DET1, DEXI, DFFA, DGKE, DHRS7, DHX38, DHX40, DHX9, DIP2B, DIS3, DKK1, DKK2, DKK3, DLG5, DNAH10, DNAH5, DNAI3, DNAJA2, DNAJB1, DNAJB6, DNAJC12, DNAJC16, DNAJC18, DNAJC21, DNAJC22, DNAJC27, DNAJC6, DNAJC9, DNMBP, DOCK11, DOCK8, DOK4, DOK5, DONSON, DPH3, DPH5, DPH6, DPT, DPYD, DPYS, DPYSL2, DPYSL5, DR1, DRC9, DSC1, DSCC1, DSG1, DSG3, DSP, DSTYK, DTD1, DTNA, DTWD1, DUS1L, DUS4L, DUSP18, DUSP19, DUSP3, DYNC1LI1, DYNLT3, E2F6, EBNA1BP2, ECE2, ECHS1, ECT2, EDEM1, EDEM2, EDNRA, EED, EEF1AKMT1, EFHD1, EFHD2, EFNA3, EFR3A, EFS, EFTUD2, EGFR, EGLN2, EHHADH, EID1, EID2, EIF2AK3, EIF3B, EIF4H, EIF5, EIF5B, ELAVL4, ELK3, ELL, ELMO2, ELMOD2, ELN, ELOA, ELOVL4, ELP2, ELP3, ELP4, EMC10, EMC3, EMCN, EMX2, ENDOU, ENDOV, ENOPH1, ENPEP, ENTPD1, EPAS1, EPB41L3, EPB41L4A, EPHX1, EPHX2, ERAP2, ERBB3, ERLEC1, ERLIN1, ERP44, ESF1, ESRP2, ESS2, ETNK1, ETV5, EVI2A, EXOC3, EXOSC1, EXTL1, EXTL2, EYA2, EZH1, F11R, F2R, F3, FAABTP, FABP5, FAM107B, FAM117A, FAM120B, FAM135B, FAM13A, FAM13C, FAM151B, FAM161B, FAM168B, FAM177A1, FAM20B, FAM216A, FAM3C, FAM50A, FAM89A, FAN1, FAR1, FAR2, FAS, FASLG, FATE1, FBH1, FBN1, FBXL12, FBXL14, FBXL20, FBXL22, FBXL3, FBXL5, FBXL8, FBXO10, FBXO22, FBXO28, FBXO36, FBXO4, FBXO47, FBXO9, FCHO2, FCHSD1, FCRL1, FDXR, FEM1C, FEN1, FGB, FGD1, FGD2, FGD4, FGD5, FGF2, FGFR2, FHL1, FHL2, FIBIN, FITM2, FIZ1, FKBP14, FKBP5, FLNB, FLRT3, FMNL3, FMO2, FMO3, FMO5, FNTB, FOLH1, FOXJ2, FSCN1, FSHB, FTO, FUBP1, FUNDC1, FUT8, FXR1, FYB1, FYN, FZD1, FZD3, G3BP2, GAB1, GABPB2, GABRA4, GABRA5, GABRB3, GABRP, GALC, GALM, GALNT16, GARIN2, GART, GAS7, GBA2, GCA, GCG, GCK, GDAP1, GDAP1L1, GDF10, GEMIN5, GEMIN8, GET1, GFAP, GFOD2, GFPT2, GFRA1, GGA1, GGA3, GGCX, GIGYF2, GIMAP4, GJA5, GJB2, GJB3, GJC1, GJC3, GKAP1, GLCE, GLDC, GLO1, GLS, GLUD1, GLYR1, GMCL1, GNA15, GNAI1, GNAL, GNG10, GNG11, GNG4, GNG7, GNPDA1, GNPDA2, GNPTAB, GNS, GOLGA1, GOLGA7, GOLGA7B, GOLM2, GOLPH3, GOSR1, GOSR2, GPAM, GPATCH2, GPC1, GPC4, GPD2, GPM6B, GPN2, GPNMB, GPR146, GPR176, GPR183, GPR68, GPR85, GPSM2, GPT2, GPX3, GRAMD1C, GRIA2, GRID1, GRK7, GRP, GRPEL1, GRPEL2, GSN, GSTA4, GSTM2, GSTT1, GTF2H1, GTF2H5, GUCY1A1, GULP1, GYG1, GYPA, GYPB, GYS1, H1-0, H2AC20, H2AC6, H2AC8, H2BC15, H2BC21, H2BC3, H3-3A, HABP2, HADHB, HAL, HAO1, HAPLN1, HAS2, HASPIN, HAUS2, HAVCR2, HBEGF, HBS1L, HCFC2, HDC, HDHD2, HDHD3, HEATR1, HEATR3, HEATR5A, HEATR6, HEBP1, HECW1, HECW2, HEPACAM, HEPACAM2, HEPHL1, HEXD, HEY1, HEY2, HEYL, HGS, HIBADH, HIF3A, HINFP, HKDC1, HLA-DMB, HLCS, HMGCR, HMGCS2, HMGN4, HMOX1, HNF1B, HNMT, HNRNPD, HNRNPH2, HNRNPH3, HNRNPLL, HOMER2, HORMAD1, HOXA4, HOXB3, HOXC4, HPCA, HPCAL4, HPS3, HS3ST5, HSD17B12, HSD17B13, HSD17B4, HSF2BP, HSPA4, HSPB6, HSPD1, HSPE1, HSPH1, HTATIP2, HTR2A, HTR4, HYKK, HYLS1, ID3, IDH3A, IER2, IFIH1, IFIT5, IFITM5, IFNGR1, IFT46, IGF2BP3, IGFBPL1, IKZF2, IKZF5, IL10RB, IL1B, IL1RN, IL33, IL37, IMP3, IMP4, IMPA1, IMPACT, ING2, INO80C, INPP5K, INPPL1, INTS3, INTS6L, INTS7, IPMK, IPO11, IPO7, IQCC, IQCK, IQGAP1, IRAG1, IREB2, IRF1, IRF6, IRF8, IRF9, ISCU, ISG20L2, ISL2, ITCH, ITFG1, ITGA3, ITGA5, ITGA6, ITGA8, ITM2B, ITPKC, ITPR2, IVD, IZUMO3, JAM2, JAM3, JDP2, JTB, KAT7, KCNA2, KCNAB1, KCNC1, KCNJ10, KCNJ2, KCNN2, KCNN4, KCTD2, KCTD20, KCTD4, KCTD7, KDELR3, KDM3B, KEAP1, KHDC4, KHDRBS3, KHNYN, KIAA0319, KIAA0408, KIAA1143, KIAA2013, KIF11, KIF18A, KIF5B, KIT, KLC3, KLF10, KLF4, KLHDC1, KLHL13, KLHL2, KLHL29, KLHL33, KLHL5, KLKB1, KMT2E, KNG1, KPNA1, KRAS, KRT10, KRT15, KRT20, KRT222, KRT24, KRT5, KRT71, KRT75, KRT80, KRT85, KRT86, KXD1, KYAT3, L1CAM, L3MBTL3, LACC1, LAMA5, LAMP2, LAMP5, LAMTOR3, LANCL1, LAPTM4A, LARS2, LAT, LATS1, LBP, LBX1, LCORL, LCP2, LCTL, LEF1, LGALS3, LGALS3BP, LGI4, LHFPL2, LIAS, LIMD2, LIN52, LIN7C, LITAF, LIX1, LIX1L, LMBRD1, LNP1, LNX2, LONRF3, LPL, LRATD2, LRIG3, LRP8, LRRC10, LRRC2, LRRC20, LRRC34, LRRC45, LRRC49, LRRC57, LRRC63, LRRC71, LRRFIP1, LRRFIP2, LRRK1, LSM1, LSM12, LSM6, LUM, LURAP1L, LYAR, LYG2, LYPD1, LYPLA1, LYPLAL1, LYSMD2, LYVE1, LZTS3, M6PR, MACROH2A2, MAGEB16, MAGED4B, MAK16, MAL2, MALL, MAN1A1, MAN2A2, MAP2K1, MAP3K1, MAP3K7, MAP3K8, MAP4K5, MAPDA, MAPK1, MAPK10, MAPK14, MAPK8, MAPK8IP3, MARCHF3, MARCHF5, MARCHF7, MARCHF8, MARK1, MARS2, MARVELD1, MASP1, MASP2, MAT1A, MAT2A, MAT2B, MATR3, MB, MBNL2, MCAM, MCC, MCEE, MCFD2, MCL1, MDM2, ME1, MECOM, MED13L, MED14, MED17, MED30, MEF2A, MEOX1, MESD, METAP1, METAP1D, METTL14, METTL21A, METTL9, MFAP3, MFN1, MFSD8, MGAT1, MIA3, MICU2, MID1, MID1IP1, MIEF1, MIER1, MINDY1, MINDY3, MINPP1, MIP, MKRN1, MLF2, MLLT11, MLLT3, MLPH, MMP15, MMP16, MMP19, MMUT, MOB3B, MOB3C, MOBP, MOCS1, MON1B, MORC3, MORN3, MOSPD1, MPDZ, MPL, MPV17L, MPZ, MPZL1, MPZL2, MPZL3, MRAS, MRPL1, MRPL4, MRPL48, MRPL53, MRPL57, MRPS21, MRPS31, MRPS6, MRTFB, MS4A18, MS4A7, MS4A8, MSL1, MSMO1, MSN, MSR1, MSS51, MSX2, MTCH1, MTDH, MTF1, MTFMT, MTG2, MTMR10, MTMR11, MTMR4, MTMR6, MTRFR, MTSS1, MTUS2, MUC15, MUS81, MXD1, MXI1, MYBPC1, MYC, MYCBP2, MYD88, MYLIP, MYNN, MYO10, MYO1A, MYO1B, NAA15, NAA35, NAA38, NAA50, NAB1, NACC1, NAIP, NAP1L4, NAPB, NAT1, NAT9, NBEAL1, NCAM1, NCAPG2, NCBP1, NCEH1, NCOA4, NCOA7, NDE1, NDFIP2, NDRG1, NDRG4, NDST1, NDUFAF6, NDUFB5, NDUFS1, NDUFS6, NECAB3, NEK1, NELL2, NFKBIZ, NFYA, NHEJ1, NHERF4, NHLRC2, NICN1, NIPSNAP1, NIPSNAP2, NIT1, NKAPL, NKD1, NKIRAS1, NKRF, NKX2-2, NLGN2, NLGN3, NLK, NLRX1, NMD3, NMNAT2, NOL10, NOL4, NOL6, NONO, NOP10, NOSIP, NOXA1, NPAT, NPEPPS, NPL, NPY1R, NRAS, NRBP2, NRIP3, NRP1, NRSN1, NRSN2, NSL1, NT5C2, NTF3, NUCKS1, NUDCD3, NUDT2, NUDT3, NUDT4, NUDT9, NUMA1, NUP210, NUP35, NUP43, NUP58, NVL, NXNL2, OAS2, OAT, OBI1, OCIAD1, OCRL, ODAD4, OGN, OLFM3, OLFML1, OLFML3, OPALIN, OPTC, OR12D2, ORC2, ORC5, ORMDL1, ORMDL2, ORMDL3, OSBPL10, OSBPL11, OSR2, OTUD4, OTULIN, OVOL1, OXR1, OXTR, P2RY1, P2RY12, P2RY13, P3H2, P4HA1, PABPN1, PAH, PAK5, PALM2AKAP2, PANK3, PAQR8, PARD6G, PARP11, PARP14, PARP9, PAXBP1, PCBD1, PCCA, PCDH18, PCDH8, PCDHA13, PCDHB11, PCGF5, PCM1, PCMTD1, PCMTD2, PCNA, PCYT2, PDCD4, PDE12, PDE1A, PDE1B, PDE4B, PDE6A, PDE6D, PDE8A, PDGFD, PDK4, PDSS2, PDZD9, PDZK1, PEA15, PEAR1, PELI1, PERP, PEX1, PEX11A, PEX12, PEX26, PEX7, PFDN1, PFKFB3, PFN2, PGAM5, PGAP3, PGAP4, PGM5, PGPEP1, PGRMC2, PGS1, PHACTR4, PHAX, PHETA2, PHF1, PHF20, PHYH, PI3, PIGM, PIGN, PIGR, PIK3R6, PILRA, PIM3, PIP5K1A, PISD, PITPNM1, PITX2, PKIA, PKIB, PKIG, PLA2G12A, PLA2R1, PLAA, PLAAT1, PLD5, PLEKHB1, PLEKHF2, PLEKHG4, PLIN1, PLK4, PLOD2, PLPP1, PLPP7, PLPPR2, PLSCR3, PLSCR4, PLXDC2, PMM2, PNKD, PNMA2, PNMA8A, PNP, PNPLA1, PNPO, PNRC2, POFUT2, POFUT3, POFUT4, POGLUT1, POGLUT3, POGZ, POLA2, POLD3, POLG, POLI, POLK, POLR1B, POLR1G, POLR2C, POLR2F, POLR2K, POLR2M, POLR3E, POLR3GL, POMC, POMP, PON2, POP4, POP7, POU2AF1, PPAN, PPCS, PPFIA3, PPHLN1, PPIE, PPIL1, PPIL4, PPM1A, PPM1G, PPP1CC, PPP1R11, PPP1R16B, PPP1R37, PPP1R3C, PPP1R8, PPP2R3A, PPP2R5D, PRCP, PRDM6, PRELP, PREPL, PREX2, PRKACB, PRKAR2B, PRKCD, PRKCQ, PRKRA, PRND, PROCA1, PROCR, PRP4K, PRPF39, PRPSAP1, PRR5L, PRSS23, PRSS35, PRUNE2, PSEN1, PSMA2, PSMD1, PSMD14, PTAFR, PTBP1, PTDSS1, PTGDR, PTGER4, PTGES3, PTK2, PTPN11, PTPRK, PTPRR, PTPRU, PTRHD1, PTS, PTX3, PUM1, PWP1, PYGB, PYGO2, PYY, QRICH1, RAB15, RAB22A, RAB26, RAB29, RAB2A, RAB2B, RAB30, RAB32, RAB35, RAB37, RAB39B, RAB3C, RAB3IL1, RAB4A, RAB6A, RAB6B, RAB8B, RAB9B, RABEP1, RABGAP1L, RABGEF1, RABL3, RAC2, RAD1, RAD18, RAD23B, RAD50, RAD51, RAD51B, RAD9A, RAE1, RALB, RALGAPA1, RALGAPB, RAMP3, RANBP2, RAP1B, RAP2A, RAP2C, RAPGEF2, RAPGEF4, RAPGEF6, RASA1, RASEF, RASGEF1C, RASL11B, RASSF2, RASSF5, RAX2, RB1, RB1CC1, RBAK, RBBP5, RBBP7, RBBP9, RBFA, RBM17, RBM43, RBM7, RBMX, RBP2, RBP4, RBX1, RCAN1, RCAN3, RCBTB2, RCSD1, RDH13, RECQL, REEP1, REEP3, REEP5, RELCH, RER1, RETSAT, REV3L, RFC2, RFC5, RFT1, RFWD3, RFX4, RFXAP, RGS10, RGS16, RGS19, RHEB, RHOB, RHOT1, RICTOR, RIOK2, RIOK3, RIOX1, RIPK1, RIPK3, RIPK4, RIT1, RLIM, RMDN3, RMND1, RMND5B, RNASE1, RNASE4, RND3, RNF10, RNF111, RNF125, RNF128, RNF135, RNF14, RNF144B, RNF145, RNF149, RNF168, RNF185, RNF187, RNF19A, RNF20, RNF207, RNF217, RNF4, RNF6, RNFT1, ROBO1, ROPN1L, RP2, RPA2, RPF1, RPH3A, RPL15, RPL26, RPN1, RPP14, RPP30, RPRD1B, RPS6KA6, RPS6KC1, RRN3, RRP15, RSAD2, RSL24D1, RSPRY1, RSU1, RTN3, RUBCNL, RUNDC3B, RUNX1T1, RWDD1, RXRB, S100A1, S1PR1, S1PR3, SAMD3, SAP130, SAP18, SARAF, SARM1, SASS6, SC5D, SCARA5, SCARB2, SCD5, SCFD2, SCGB1A1, SCN2A, SCN4B, SCN5A, SCO1, SCRG1, SCRN1, SDCBP, SDCBP2, SDHAF3, SDR9C7, SDS, SEC11A, SEC22C, SEC24A, SEC31B, SEC61G, SEC63, SECTM1, SEH1L, SELENON, SELENOT, SEMA4D, SEMA4G, SEMA6D, SENP2, SENP6, SENP7, SEPTIN7, SERF1A, SERINC3, SERPINA5, SERPIND1, SERPINE1, SETD6, SETD9, SETMAR, SETX, SF1, SF3B1, SFTPB, SGCB, SGCG, SGK3, SGMS1, SGO2, SGPL1, SGPP1, SGSM1, SH2B3, SH2D2A, SH2D3C, SH2D6, SH3BGRL, SH3BP4, SH3BP5L, SH3GL2, SHARPIN, SHC1, SHISA2, SHISA5, SHMT1, SHMT2, SHOC2, SIDT2, SIK2, SIKE1, SIPA1L2, SIRPA, SIRPB1, SIRT1, SIRT4, SIX1, SKA3, SKAP2, SLAMF7, SLC10A1, SLC10A3, SLC11A2, SLC14A1, SLC16A7, SLC17A6, SLC17A7, SLC18A2, SLC1A3, SLC1A4, SLC20A1, SLC20A2, SLC22A1, SLC22A3, SLC22A5, SLC25A12, SLC25A24, SLC25A26, SLC25A30, SLC25A35, SLC25A38, SLC25A44, SLC25A51, SLC28A1, SLC2A2, SLC2A8, SLC30A7, SLC31A1, SLC35B2, SLC35E3, SLC35F5, SLC37A3, SLC37A4, SLC38A12, SLC38A2, SLC38A3, SLC38A7, SLC39A1, SLC39A12, SLC39A14, SLC39A9, SLC40A1, SLC43A3, SLC45A2, SLC46A2, SLC46A3, SLC48A1, SLC4A3, SLC4A7, SLC5A12, SLC5A6, SLC6A1, SLC6A2, SLC6A7, SLC71A1, SLC7A6, SLCO2B1, SMAD5, SMARCAD1, SMG7, SMG8, SMPDL3B, SMURF2, SMYD1, SNAP23, SNAP25, SND1, SNF8, SNRNP48, SNTA1, SNU13, SNW1, SNX10, SNX12, SNX16, SNX18, SNX27, SNX9, SOBP, SOCS4, SON, SORL1, SOSTDC1, SOX13, SP1, SP7, SPAG11B, SPAG9, SPARC, SPART, SPAST, SPATS2L, SPCS1, SPICE1, SPIN1, SPINK5, SPN, SPOCK2, SPON1, SPRED1, SPRY1, SPSB4, SPTSSA, SQSTM1, SRD5A1, SRP14, SRP9, SRPK3, SRPRB, SRPX2, SRSF6, SS18, SSB, SSBP2, SSU72, SSX2IP, ST13, ST3GAL6, ST6GAL2, ST7, ST7L, ST8SIA6, STAM, STAP1, STAR, STAT2, STAT3, STATH, STIM1, STK25, STK26, STK38, STK39, STK4, STMN1, STMN3, STMP1, STOM, STON1, STPG1, STRADA, STRAP, STRIP1, STX17, STX6, STX7, STXBP1, STXBP3, STXBP5, SUB1, SUCLA2, SULT1E1, SUMF2, SUMO1, SUMO2, SUMO3, SUPT4H1, SUPT5H, SUPT7L, SUV39H2, SV2B, SVIL, SVOPL, SYAP1, SYBU, SYK, SYNC, SYNDIG1, SYNGAP1, SYNGR3, SYPL1, SYS1, SYT11, SYT13, TACR2, TAF11, TAF13, TAPBP, TAPBPL, TARDBP, TBC1D1, TBC1D19, TBC1D20, TBC1D4, TBC1D8, TBC1D9B, TBPL1, TBX18, TBXA2R, TCAF1, TCF21, TCF7, TCHP, TCTA, TDG, TDP1, TDRD10, TDRD7, TEAD3, TECRL, TECTB, TENT4A, TENT5D, TERF1, TERF2, TESPA1, TEX12, TEX261, TEX30, TEX9, TFB2M, TFCP2, TFE3, TFF2, TFF3, TGDS, TGFB2, THAP10, THAP2, THAP5, THAP6, THAP8, THBD, THBS1, THEMIS, THSD4, THSD7A, TICAM2, TIPE2, TIPIN, TJAP1, TLCD5, TLE3, TM6SF1, TM7SF3, TM9SF3, TM9SF4, TMBIM1, TMCC1, TMCC3, TMCO1, TMCO6, TMED4, TMED5, TMEM106A, TMEM109, TMEM117, TMEM120B, TMEM131, TMEM143, TMEM144, TMEM150A, TMEM161A, TMEM167A, TMEM167B, TMEM168, TMEM17, TMEM170A, TMEM182, TMEM184B, TMEM184C, TMEM187, TMEM207, TMEM215, TMEM217, TMEM218, TMEM229B, TMEM231, TMEM234, TMEM260, TMEM278, TMEM35A, TMEM35B, TMEM43, TMEM63A, TMEM63B, TMEM68, TMEM79, TMEM9, TMEM97, TMOD2, TMPRSS15, TMT1A, TMTC1, TMX1, TMX3, TMX4, TNFRSF19, TNS4, TOB2, TOLLIP, TOMM34, TOR1AIP2, TOR3A, TOX, TOX4, TP53, TPD52L1, TPK1, TPM4, TRADD, TRAF5, TRAFD1, TRAM1, TRAPPC10, TRAPPC3, TRAPPC6B, TRARG1, TRIAP1, TRIB1, TRIM2, TRIM32, TRIO, TRIT1, TRMT10A, TRMT1L, TRPC4, TRPS1, TSC22D1, TSC22D2, TSLIG1, TSLIG3A, TSPAN14, TSPAN7, TSPO, TSPYL1, TTC14, TTC19, TTC3, TTC7B, TTC9, TTC9C, TTF2, TTLL11, TTLL12, TTPAL, TUBA1B, TUBD1, TUBGCP3, TUBGCP4, TVP23B, TWSG1, TXNDC15, TXNL1, TXNL4A, TXNL4B, TYW3, UAP1, UBA6, UBAC2, UBASH3B, UBD, UBE2D2, UBE2V1, UBE2Z, UBE3A, UBE4B, UBLCP1, UBR7, UBXN2A, UBXN8, UCHL5, UGT1A1, UGT2A3, UGT3A1, UGT8, ULK2, UNC13B, UNC5A, UNG, UNK, UPF3A, UPK1A, UPK1B, UQCC2, UQCRFS1, URGCP, USP12, USP14, USP18, USP21, USP22, USP30, USP33, USP46, USP48, USP53, UTP11, UTP15, UTP23, VAMP1, VBP1, VCAM1, VDAC1, VEGFC, VIM, VIP, VMA21, VMA22, VMAC, VMP1, VPS18, VPS25, VPS26A, VPS29, VPS35, VPS36, VPS37A, VPS4B, VPS72, VRK1, VSIG1, VSTM1, VSTM2A, VSTM2L, VTI1A, WASF2, WBP11, WDFY1, WDFY2, WDFY4, WDR17, WDR3, WDR43, WDR48, WDR59, WDR75, WEE1, WHR1, WIF1, WIPF1, WIZ, WNT16, WNT2, WNT2B, WRAP73, WT1, XBP1, XIRP1, XKR8, XRCC2, XRCC3, XRN2, YAF2, YIPF6, YIPF7, YPEL1, YTHDF1, YTHDF3, YWHAB, YWHAQ, ZAR1, ZAR1L, ZBTB21, ZBTB9, ZC3H14, ZCCHC3, ZDHHC13, ZDHHC20, ZDHHC21, ZDHHC3, ZDHHC4, ZDHHC9, ZFAND5, ZFP2, ZFP36L1, ZFX, ZFYVE16, ZHX1, ZKSCAN8, ZMYM5, ZMYND11, ZMYND8, ZNF135, ZNF148, ZNF19, ZNF2, ZNF266, ZNF268, ZNF3, ZNF346, ZNF382, ZNF383, ZNF391, ZNF410, ZNF420, ZNF451, ZNF483, ZNF502, ZNF512, ZNF514, ZNF521, ZNF526, ZNF547, ZNF583, ZNF674, ZNF706, ZNF75A, ZNF784, ZRANB1, ZRANB3, ZSWIM7, ZWINT, ZZZ3
